Gene lists read by software from the paper's tables and supplementary files (Rummagene). Names were converted to human gene symbols, whatever the organism studied; row order is not kept.

Genes (41): ACIN1 AEN ATL1 CDON DHRS7 DNAJB5 EEF2 ELOVL5 FAM193A FZD6 GAP43 GART GOLM2 GPR137C HNRNPLL KMT5A LRRFIP1 MRPL33 MRPS27 NAP1L2 NCOR2 OGN PCBP4 PDCD11 PIGV PKD2 SBNO2 SCGN SERPING1 SIL1 SLC39A10 SLC7A5 SYDE1 TBX18 TLE3 TMEM147 TP53AIP1 TRIB3 WDR47 ZBTB46 ZDHHC4
Column: 41467_2025_63880_MOESM1_ESM.pdf-159-EHD4

Genes (37): ADCY9 AFDN AFG2B AHCY CYB561A3 DEPDC4 DLX4 ERMAP EXOC6 FER FILIP1L GABARAPL1 GSR HNRNPH1 HUNK IFT81 IRAK4 LRSAM1 MICALL1 MRPL23 NADK2 NAP1L1 PCDHGC5 PLCB4 PPA2 PSG4 PTDSS2 PTPN11 RPS14 RPS20 SAR1A SNUPN TBC1D23 TDRD3 TET1 TMEM260 UBXN8
Column: 41467_2025_63880_MOESM1_ESM.pdf-160-ZFAND1

Genes (43): AFF1 AKR1C8 ARID4B ARL5A BEAN1 CALHM2 CARM1 CNEP1R1 COA7 COL16A1 CREBRF DELE1 DLGAP5 FADS3 FANCC FBXO48 FXN FZD8 GEN1 GLIS3 GNG5 HOXB5 INHBA LGALS9 LGR4 LIX1L LRRC37A2 MGST2 MRPL12 MTF2 NCKAP5 NHLH1 NOTCH2 NSF NT5C2 P3H3 PLEKHM3 PLP2 SHPRH SIRT3 TCTN1 TMEM167B XXYLT1
Column: 41467_2025_63880_MOESM1_ESM.pdf-161-MICAL3

Genes (41): AARD ARHGEF40 BBS10 C1orf122 CALCRL CAMKK2 CHST14 CLIC1 CLPX COLQ CPB1 CRY2 DGCR6L EMCN ERCC8 ESRRA GATD1 GTF3C4 HFE HNRNPA0 IHO1 ITSN1 KAT7 KATNAL2 LRRC4C MAPK7 METTL1 MRPL24 NOS3 PJVK PLEKHG5 PRUNE2 RNF103 RNLS SENP5 SHISA5 SLC25A4 SUCNR1 TNFRSF21 UBTF ZMYND8
Column: 41467_2025_63880_MOESM1_ESM.pdf-162-WARS2

Genes (39): AGAP6 AHCYL2 AKNA ARL6IP5 ARMCX2 C8orf34 CAP1 CDC123 COL8A2 COQ6 DENND5A EFEMP1 EIF4EBP1 EIF5A2 FRMD3 GUCD1 KIAA0040 LXN MROH8 NBR1 NUP43 OGFRL1 OSBP OXA1L PCDHB13 PCDHGA7 RHBDF1 SCN1B SSX2IP TBC1D16 TIMCC TNFRSF1A TPCN2 TRAM2 UPP1 VIPAS39 WBP1 ZMPSTE24 ZNF385D
Column: 41467_2025_63880_MOESM1_ESM.pdf-163-GGT7

Genes (42): ADH5 ADIPOR2 C1R CERCAM CHMP4A CYB561D2 DEGS1 DUSP23 DYNLL1 DZIP1 EAF1 EEF1D EIF4B F2R GIGYF1 GRM8 H4C8 IL6 KLF2 LIMCH1 MAPT MBD2 MTMR10 MTMR12 NCS1 NHERF1 NLE1 NPIPA5 NPIPB5 PANK1 PAQR9 PRKCH RAB40B RBP1 SFXN5 SLC25A13 SLC25A46 SLC39A8 SYDE2 TMED8 TMEM14A TRANK1
Column: 41467_2025_63880_MOESM1_ESM.pdf-164-ARSJ

Genes (41): ADH4 AFF3 AJUBA ANGPTL8 ANXA1 ARSK AUH BDKRB2 CNTNAP3 COL6A3 COPRS EFEMP2 EPHB4 FBXL20 FLAD1 HNRNPA3 HOXB3 KCTD14 LIMD2 LIMK2 LUC7L LY86 MFAP5 MYH9 NOL4L NUDT15 PISD PLXDC1 RBMX REEP1 SEC14L2 SIK2 SPACA6 STRBP TIMMDC1 UBA1 UBE2I UNC5B WASF2 XPC YRDC
Column: 41467_2025_63880_MOESM1_ESM.pdf-165-COL12A1

Genes (43): ABI1 ADAM33 ARMC9 ATP6AP2 BNC1 C1orf74 CACNA1C CCDC85B CEBPZOS CEP85L COL5A1 COPS3 ENPP3 FOXP1 GOLGA8A GPR161 GYG1 HLX KIF1C LGALS3BP LSM12 LTBP4 MAGI1 MISFA MRRF NFIX OSBPL8 PCDHB9 PTTG1IP RPRD1A RXRA SARAF SLC50A1 SMUG1 SNRNP25 SPR SYT11 TAF1B TCIRG1 TMEM141 TMIGD2 TUT1 ZNF365
Column: 41467_2025_63880_MOESM1_ESM.pdf-166-EMC6

Genes (42): ABITRAM ACBD7 AGA AHNAK2 APAF1 ARL10 BAG3 C5orf34 CAPZB CNPY3 COX6C CYB561 DNAI4 FEZ1 GPD2 GSS HDAC9 LCN15 LMTK2 MAPK13 MASP1 MYADM NLRP1 PIAS3 POFUT3 PPIL1 PRKD3 PSMB6 PUM3 RAB23 RAD23B RNF130 RNF170 RNF34 SMC4 SPTLC1 TEFM TMEM164 USE1 VDR ZNF439 ZNF469
Column: 41467_2025_63880_MOESM1_ESM.pdf-167-RAD50

Genes (42): ABCA2 ATAD3A ATP6V0C AUP1 CCDC141 CCDC39 CRLF1 CYP17A1 CYP3A5 DCUN1D3 DENND10 EIF2AK4 FGD3 FSTL3 GRIA1 HINT3 ITIH3 KIFC1 MAP6 MAPK8IP2 MCRIP1 MRPL1 MRPL57 MT-ATP6 MTRFR NAA50 NDUFS5 NOA1 NOCT SNRNP27 SORBS2 TAGLN TCP11L1 THY1 TLR1 TM4SF4 TUBB2B TVP23B UBR7 UCP3 VASP ZNF397
Column: 41467_2025_63880_MOESM1_ESM.pdf-168-KLF4

Genes (42): ACTR3 ADCY6 CCDC136 DYNC1I2 EDA EVA1B GBP1 GLT8D1 GPER1 HMGB2 HPGD KCTD1 KDM5D KIF23 KLHL10 LATS2 LDAF1 LIMA1 LIMS2 MAN1C1 MORC4 NEU1 OST4 PIGS PIP4P1 PPP3CC RFTN2 S100A13 SLC30A7 SLC38A3 SPATA7 SPINK2 STAT1 TARS1 TBC1D1 TFDP2 TJP1 TMEM184B TMEM87B TNFSF14 UBE2C UPRT
Column: 41467_2025_63880_MOESM1_ESM.pdf-169-TIMM8A

Genes (42): AGL AK9 ARHGAP29 BACH1 BCORL1 BMPR1A BTN3A3 CAB39L CAVIN2 COA4 CPT1A DCP2 FBP1 GATA6 GPRC5A H2BC11 IKBIP IL1RAP INF2 JOSD1 KCNK7 LASP1 MR1 MRPL2 NADSYN1 NOP10 PBX3 PCNA PCNT RGS3 RTL8B SDF4 SH3RF3 SLC12A9 SLC25A32 SLC67A1 STOX2 TCP11L2 TCTN2 TGFB1 ULK2 ZNF862
Column: 41467_2025_63880_MOESM1_ESM.pdf-170-TOP2B

Genes (44): ANXA11 ARAP1 ARPC4 C12orf75 CGNL1 CREBBP CRNKL1 DNAJB14 DNAJC28 EDNRB EFHD2 EXD2 FZD7 GID8 GLCCI1 GPX7 GRK2 GSTZ1 GTF2I HDAC11 LOC102723475 MDC1 MFAP4 MVP MYO5A P4HA3 PDIA3 PLEKHG4 PRODH RSRP1 RUSF1 SCD5 SMAP1 SPINT2 TEX264 TGFA TRIB2 TRIM62 TRPC4 UQCRB VWA1 ZC2HC1A ZNF91 ZSWIM7
Column: 41467_2025_63880_MOESM1_ESM.pdf-171-LCAT

Genes (41): ADH1C APOL4 ATF7IP BMAL1 C1orf216 CCNL2 CD37 CDH10 CDYL CXorf58 EIPR1 ENSA FAM168A GAREM2 GCHFR GSTT2B LAMB4 LDHB LDLRAD3 NUDT7 OGT OR10K1 OXCT1 P2RX7 PCNX2 R3HCC1 REPIN1 RGS10 RND3 SERINC1 SERPIND1 SGTA SMDT1 SMS SPATA24 SPTLC2 SRSF4 TBC1D13 TMOD2 ZNF100 ZNF75A
Column: 41467_2025_63880_MOESM1_ESM.pdf-172-CHEK2

Genes (45): ARK2N BAZ1B C1orf226 C1orf54 CDHR3 COX11 CRK DDI2 EGFR ERBIN GDAP1L1 JMJD4 KATNAL1 KLHL15 LRATD2 LTB4R METTL8 MMS19 MS4A14 MXI1 MYL12B NUCB2 NUFIP2 OPRD1 PCGF2 PHF14 PLK1 POGZ PYCR1 RALY RIF1 RPE RPGRIP1L SLC9B2 SPP1 SUPT20H SYNGR1 THSD1 TIPE3 TP53I3 TRIM52 TRNP1 USP39 WDR74 WIPF1
Column: 41467_2025_63880_MOESM1_ESM.pdf-173-LINC01560

Genes (42): ABCA10 ACKR3 ARL8A ATAT1 BORCS6 BUB1B CDK5RAP3 CSNK2A2 DLC1 DPH6 FST GPATCH8 HACD3 ITGA5 KHDRBS1 LUM MBNL2 MESP1 MGLL MORF4L1 MRPL51 NDRG2 NFATC4 NPHP3 PCNP PHACTR2 PNMA8A PRIM2 RPS13 SCML2 SEMA7A SERHL2 SLC25A26 SPEG STRIP2 TATDN3 TBXAS1 TNFAIP3 TRIM3 UBE2QL1 UBXN4 UTP11
Column: 41467_2025_63880_MOESM1_ESM.pdf-174-SLC1A1

Genes (38): ALCAM ALDH18A1 ANKFY1 ARHGEF1 ASB1 ATP5IF1 ATP6V1F EVL FAM89B HSD17B10 IL17RC INMT IQGAP1 LPCAT4 MOK MPPE1 N4BP2L1 PDZK1 POLRMT PPP2R2C RCN3 RHOC RIMKLB SEMA4C SERPINE1 SLC35A1 SRSF11 SSH3 SYF2 TACO1 TIMM8B TNN TOB1 TOMM40L TRIQK UBL4A VMP1 ZNF627
Column: 41467_2025_63880_MOESM1_ESM.pdf-175-MANEA

Genes (46): BAHCC1 CH25H CRACR2B DEAF1 DGKH ECSIT EXOSC10 FASTK FCN2 FER1L6 FURIN HHLA1 HIF1A INSYN1 ITPRIPL1 LAMP1 LARP6 LGALS1 N4BP2L2 NECAB3 NUSAP1 ORM1 P2RX6 PCDHB8 PGAM5 PI4KB PLA1A PLIN3 PODXL PYCR2 RAB5IF RCN2 RNPS1 SENP6 SLC12A6 SMARCAD1 SPRR2F SPTAN1 TIAM2 TRIM59 UPF1 VIM WTIP ZBTB40 ZNF22 ZNF766
Column: 41467_2025_63880_MOESM1_ESM.pdf-176-RUNX2

Genes (41): AMY2B AP1M1 BCL9L CAGE1 CDK8 CEBPG CYB5R5 CYFIP2 DPF2 DTYMK ERO1B FAM217B GLT8D2 ICAM1 IGF1 IL17RE KCTD7 LDB2 LOXL4 MAP3K4 NAA38 NCBP2AS2 NIBAN1 NOPCHAP1 PAFAH1B1 PDCD4 PHETA2 PIMREG POLR2E RCC2 RHOH RPL23A RUFY2 SLC60A2 SORCS2 TEN1 TFAP2A TOM1L1 UAP1 UNC93B1 WDR54
Column: 41467_2025_63880_MOESM1_ESM.pdf-177-CYTH2

Genes (40): ADAMTSL1 ANGPT4 ANGPTL7 BAG2 BLOC1S2 CDC42EP1 DAB1 EIF3C ELANE EXOC1L FMN2 GABPB1 GOPC GPR37 HERPUD2 HIPK3 HSPA4L INAFM2 LRTOMT PAFAH1B2 PANK2 PAPSS1 PCDHB11 PIK3R4 PPT2 PWWP2B RBFA RCOR2 RELT ROR2 SLC11A1 SLC41A3 SSNA1 TIMM10 TPST1 TSEN34 TSLP TWIST1 UQCR11 ZNF84
Column: 41467_2025_63880_MOESM1_ESM.pdf-178-BRICD5

Genes (41): AP3S1 ARHGAP26 C8orf58 CD52 CHRNA5 CLDND2 CLSTN3 CSPG5 CYTH3 ELMO2 ENO3 HDGFL3 KIAA1191 KPNA5 LAMC2 LIF NDUFAF5 NDUFB2 PCDHGB3 PDK2 PHF6 PLOD1 PNPO POMT2 PPP2R2D RAB39B RNF168 RP1 RTN2 SCHIP1 SLC66A2 SNX16 STOML1 SYT1 TMEM132A TNRC18 TOB2 TOR1AIP1 TRAPPC5 YAP1 ZNF511
Column: 41467_2025_63880_MOESM1_ESM.pdf-179-MYH14

Genes (42): ABTB2 ADAMTS10 ARHGEF3 BBS12 BCL2L2-PABPN1 CCDC146 COPB1 CTDSPL DMD EML2 FMO3 HK1 HOXA10 KCNMB4 KITLG LMBRD1 LMO4 LPAR6 LRCH2 MAP2K1 MAP4 MICALL2 MMACHC MRPL41 NF1 NFE2L2 PCGF6 PDGFC PFDN1 PIWIL2 POLR3E PTGS2 SERINC3 SLC39A13 STXBP5 TRIO UCHL3 UMPS UST XAF1 YJEFN3 ZBTB44
Column: 41467_2025_63880_MOESM1_ESM.pdf-180-RABIF

Genes (42): ABCA4 ABHD1 ADRA1B ATXN7L3B C5orf22 C5orf63 CDKN2A CNKSR2 COX6B1 DDT EIF6 FFAR4 FMO2 GDF15 ITPK1 KIAA0408 LIPA MAPKAPK3 MB21D2 MSRA MSRB2 NCKAP5L ORC4 OSBPL3 PDLIM2 PRMT2 RAP2A RASA2 RHOU RIN3 RPL23 RSPO3 SPART SPOP SYNE1 TEX261 TMED1 TMEM50A TRAPPC2L TTL TUBA1B ZDHHC13
Column: 41467_2025_63880_MOESM1_ESM.pdf-181-AVL9

Genes (40): ACADSB ARHGEF26 BCL2L13 CACNG2 CADM4 CAPZA1 CBFA2T2 CKB COA1 DAP3 ENTREP1 EPHX1 EPOR FAM187A FCHSD2 FLI1 GCNT1 GMPS KBTBD3 KIF2C KLF8 LCA5 MAN2A1 MAP2 MPP7 NGF NT5C3A PCBP3 PCDHGA10 PGF RAB38 RGS4 SCG2 SEMA3B SENP7 SLC25A42 SLC5A10 ZNF146 ZNF3 ZNF432
Column: 41467_2025_63880_MOESM1_ESM.pdf-182-WASF1

Genes (43): ABCC2 ACTG2 ADISSP ARID2 ATG13 ATP5MF-PTCD1 BRD3OS COQ8B CTSF DLG3 DNMBP DUSP4 ELF3 GNE GNG7 GRK5 HDHD5 HRCT1 JSRP1 KCMF1 KLHDC8A MGMT MRPS26 MYO1H NRF1 OR7D2 PHKB PITX2 POLH RACK1 RERGL RHEB RPS21 SEM1 SNX12 STIM2 STON1-GTF2A1L SUPV3L1 TBC1D3L TEPSIN TMEM130 TNRC6A ZNF844
Column: 41467_2025_63880_MOESM1_ESM.pdf-183-SLC16A13

Genes (39): ARHGAP23 ARNT2 ATRNL1 AVIL BTRC C12orf57 CAPZA2 CAVIN1 CD47 DGKG EPC1 FBXL15 FN1 GPI IL17RD KIF7 MARCHF3 MDH2 MKI67 MRPS34 NCOA2 NLGN4X OSR2 PAIP2B PBK PGS1 PHLDB1 PICK1 PPME1 PTN PTPRM RBM10 RIC8B SPRED3 STEAP1B SUSD1 TFE3 THAP8 VPS13C
Column: 41467_2025_63880_MOESM1_ESM.pdf-184-MXD3

Genes (37): ACSF3 ACVRL1 AEBP2 AGXT ARFGAP3 B3GNT9 BCAS4 BEX3 CAPG CD101 CHDH DCAF17 DNAJB4 FRA10AC1 MEX3A MTLN MYL12A NBPF14 NPHP1 NUDT6 PAQR7 PCDHB16 PCDHGB1 PNN RBM39 SLC25A43 STK11 SYT7 TADA3 TCAF1 TEAD3 TMEM106B TMEM177 TNNI3K TRAM1 TTI2 UHRF1
Column: 41467_2025_63880_MOESM1_ESM.pdf-185-PHACTR3

Genes (44): ACAP2 ACOX3 BCLAF1 CDCA8 CHAMP1 COL21A1 CSRP1 CUX1 DCBLD2 DNAJB9 FAIM FAM76B FOXJ2 FUS GRAPL HEXIM2 HOGA1 IFI44L IFT56 INO80 KLHDC10 LAMP2 MIA3 MRPL17 MRPL3 MTA2 MTCH1 NLRP10 NPB NUTM2E PAQR5 PNPT1 POGLUT2 PSMA6 PTK7 RP2 RTKN2 SMARCA5 TENM2 TMEM169 TXNDC15 UBXN2A ULK1 WASF3
Column: 41467_2025_63880_MOESM1_ESM.pdf-186-AC007923_4

Genes (39): A2M ABCA3 ALG14 ATP5MC2 BOLA3 BORCS8 CD151 CNGA1 DPH2 FBXL2 FBXW2 GFPT2 GNPAT GPSM1 GSAP GYS1 JAG2 LHFPL6 LRRK2 MBD6 OSTF1 PALS1 PATJ PPID PRRT4 PTRH2 RORC SGIP1 SLC25A10 SLC35D2 SLTM SMAD2 SOCS6 SUPT16H TSPYL4 TUSC1 TXNL4A UNC45A ZNF441
Column: 41467_2025_63880_MOESM1_ESM.pdf-187-LCNL1

Genes (43): ARHGDIA ATPAF1 B3GNT2 BACE2 BAIAP2L1 BIN1 CCNF DNAI3 DUSP6 EFCAB3 EME1 FAM156A FAM78B FLYWCH1 GAPDH GID4 GJA9 HERC5 KLF7 LNP1 LRRN2 MAP3K5 MCAT MEF2A MT-CO3 MTERF3 NOL8 NRBP1 OR51E2 PAK6 PCGF3 PRC1 PRRC1 RND2 RSRC1 SAMD8 SNX25 TC2N TGDS TMEM248 TXLNA YTHDC1 ZFHX4
Column: 41467_2025_63880_MOESM1_ESM.pdf-188-TMEM258

Genes (38): ASIC1 ATP5F1C CSGALNACT2 CYP46A1 DYNC1I1 F2RL2 FNDC10 HMCN1 IMMP2L JRK LAIR2 LOXL3 MED20 MRPL22 MRPS23 MTIF2 MYO18A NIPAL3 PAN3 PTPRB RHBDD1 RPAIN RRAGC RRAS2 SACS SAP30 SIRAL1 SLC35A4 SLC35B1 SUGP2 THAP4 TNK2 TP53BP1 TXN UQCC5 VASN VTI1A ZNF561
Column: 41467_2025_63880_MOESM1_ESM.pdf-189-RPL11

Genes (5): CLIP1 PPM1D PRR15 TAF5L UBA2
Column: 41467_2025_63880_MOESM1_ESM.pdf-190-MFAP2

Genes (43): A4GALT ABCA2 ABCB7 ABCC5 ABCD3 ACAA1 ACAA2 ACADL ACADM ACADS ACADSB ACADVL ACAP2 ACO2 ACSF2 ACSL5 ACVR1 ACVR1C ADAMTS10 ADAMTS4 ADAMTS9 ADCY3 ADSS1 AFG3L2 AGMO AHNAK AIFM1 AKAP1 AKAP12 AKR1B1 ALAS1 ALDH1L1 ALDH6A1 AMACR AMOTL1 AMOTL2 ANKH ANKRD46 ANO6 APCDD1 AR ARHGAP21 ARHGAP23
Column: 41467_2025_63880_MOESM1_ESM.pdf-434-ID_human; 41467_2025_63880_MOESM1_ESM.pdf-434-Gene_symbol

Genes (45): ARHGEF6 ARID5B ARMC9 ARNT ASAH1 ATP13A3 ATP5F1B ATP5F1C ATP5F1E ATP5ME ATP5MJ ATP5PB ATP5PF ATPAF1 AUH AUP1 BCAP31 BCKDHB BCL9L BNIP3 BOLA3 BPHL BRD3 BSG BTG3 C1QBP C1QTNF1 C1R C1S C1orf122 C1orf198 C4A C4B C5orf15 CABLES1 CACHD1 CACNB4 CAPN1 CAPZB CAVIN1 CAVIN2 CCDC71L CCDC80 CDC42EP1 LTAP1
Column: 41467_2025_63880_MOESM1_ESM.pdf-435-ENSG00000031081; 41467_2025_63880_MOESM1_ESM.pdf-435-ARHGAP31

Genes (45): CDO1 CDON CHCHD10 CHCHD3 CHPT1 CIAO2B CIDEA CITED2 CKB CLSTN3 CLUH COA3 COA7 COBLL1 COL1A1 COL1A2 COL3A1 COL6A1 COL6A2 COL6A3 COPS3 COQ5 COQ6 COQ7 COQ9 COX17 COX18 COX4I1 COX5A COX5B COX6A1 COX6B1 COX6C COX7A1 COX7A2 COX7B COX7C COX8A CPNE2 CPT1B CPT2 CRAT CREB3L2 CRIM1 CRLS1
Column: 41467_2025_63880_MOESM1_ESM.pdf-436-ENSG00000147883; 41467_2025_63880_MOESM1_ESM.pdf-436-CDKN2B

Genes (45): CS CTSC CTSD CTTN CUX1 CYC1 CYCS DAB2 DAP3 DARS2 DCN DCTN1 DDO DDR2 DECR1 DESI1 DGCR6L DHCR7 DHRS11 DHRS7 DHRS7B DLAT DLD DLST DMAC1 DMRT2 DNAJA3 DNAJB4 DRAP1 DSE DTX4 DUSP10 ECH1 ECHS1 ECI1 ECSIT EFEMP1 EHD4 EHHADH EI24 EIF4EBP2 ENDOG ENG ENPP2 ERAP1
Column: 41467_2025_63880_MOESM1_ESM.pdf-437-ENSG00000121671; 41467_2025_63880_MOESM1_ESM.pdf-437-CRY2

Genes (45): ESRRA ETFA ETFB ETFDH ETFRF1 FABP3 FABP4 FAHD1 FAM114A1 FAM151A FAM199X FAM219B FASTK FBH1 FBLN2 FBLN5 FDX1 FECH FGFR2 FH FHL1 FIS1 FKBP9 FLAD1 FLT1 FNTB FOXRED1 FSTL1 FURIN GABARAPL1 GADD45A GDE1 GFM1 GHITM GK GLG1 GLIS2 GLRX5 GLS GLUD1 GNAS GNG2 LOC102724023 MIMS1 TIMCC
Column: 41467_2025_63880_MOESM1_ESM.pdf-438-ENSG00000091831

Genes (44): ESRRA ETFA ETFB ETFDH ETFRF1 FABP3 FABP4 FAHD1 FAM114A1 FAM151A FAM199X FAM219B FASTK FBH1 FBLN2 FBLN5 FDX1 FECH FGFR2 FH FHL1 FIS1 FKBP9 FLAD1 FLT1 FNTB FOXRED1 FSTL1 FURIN GABARAPL1 GADD45A GDE1 GFM1 GHITM GK GLG1 GLIS2 GLRX5 GLS GLUD1 GNAS GNG2 MIMS1 TIMCC
Column: 41467_2025_63880_MOESM1_ESM.pdf-438-ESR1

Genes (45): GPD2 GPT GRPEL1 GSN GSR GSS GSTK1 GUF1 GULP1 H6PD HACL2 HADH HADHA HADHB HAGH HAUS3 HDAC7 HDDC2 HIBCH HIF1A HIGD2A HIPK2 HLTF HMGCL HMGCS2 HOXA5 HOXC6 HPGD HRCT1 HSD17B10 HSD17B12 HSDL2 HSPA9 HSPB8 HSPG2 HTRA1 IARS2 ID2 IDH3A IDH3B IDH3G IGF1 IL4R IL6R IL6ST
Column: 41467_2025_63880_MOESM1_ESM.pdf-439-ENSG00000152642; 41467_2025_63880_MOESM1_ESM.pdf-439-GPD1L

Genes (45): INHBB ISCA1 ISLR ISOC1 ITGA5 ITIH5 ITSN1 JARID2 JAZF1 JDP2 KCNB1 KIAA1191 KIF1C LACTB2 LAMB2 LARS2 LASP1 LATS2 LDHB LDLRAD3 LETM1 LETMD1 LHFPL2 LIAS LIMA1 LIMCH1 LMNA LMO4 LPL LRIG1 LRIG3 LRP1 LRPPRC LUM LYNX1 LYPLA1 MALSU1 MAN2A1 MAOA MAP3K1 MAP4 MAST3 MCCC1 PRORP RESF1
Column: 41467_2025_63880_MOESM1_ESM.pdf-440-ENSG00000132305; 41467_2025_63880_MOESM1_ESM.pdf-440-IMMT

Genes (45): MCRIP2 MDH1 MDH2 ME3 MECR MED25 MEDAG MEF2A MET MFGE8 MIA3 MKKS MLYCD MMP15 MOCS1 MPC2 MPDU1 MPP7 MRPL1 MRPL12 MRPL16 MRPL19 MRPL2 MRPL22 MRPL28 MRPL3 MRPL34 MRPL36 MRPL37 MRPL38 MRPL39 MRPL40 MRPL41 MRPL44 MRPL46 MRPL47 MRPL50 MRPL51 MRPL53 MRPL58 MRPS10 MRPS11 MRPS15 MRPS16 MRPS18B
Column: 41467_2025_63880_MOESM1_ESM.pdf-441-ENSG00000131844; 41467_2025_63880_MOESM1_ESM.pdf-441-MCCC2

Genes (41): COXFA4 MRPS23 MRPS24 MRPS25 MRPS27 MRPS28 MRPS31 MRPS33 MRPS34 MRPS5 MRPS7 MRRF MSI2 MSRA MSRB1 MSRB2 MSRB3 MTA2 MTCH1 MTCH2 MTERF3 MTFP1 MTIF2 MTLN MXRA8 MYADM MYL6B MYO18A NADK2 NAMPT NAP1L1 NCBP2AS2 NDRG1 NDRG2 NDUFA10 NDUFA13 NDUFA2 NDUFA3 NDUFA9 NDUFAF1 NDUFAF2
Column: 41467_2025_63880_MOESM1_ESM.pdf-442-ENSG00000175110

Genes (45): COXFA4 MRPS23 MRPS24 MRPS25 MRPS27 MRPS28 MRPS31 MRPS33 MRPS34 MRPS5 MRPS7 MRRF MSI2 MSRA MSRB1 MSRB2 MSRB3 MT-ATP6 MT-ATP8 MT-CO2 MT-CO3 MTA2 MTCH1 MTCH2 MTERF3 MTFP1 MTIF2 MTLN MXRA8 MYADM MYL6B MYO18A NADK2 NAMPT NAP1L1 NCBP2AS2 NDRG1 NDRG2 NDUFA10 NDUFA13 NDUFA2 NDUFA3 NDUFA9 NDUFAF1 NDUFAF2
Column: 41467_2025_63880_MOESM1_ESM.pdf-442-MRPS22

Genes (45): NDUFB11 NDUFB2 NDUFB8 NDUFB9 NDUFC2 NDUFS1 NDUFS2 NDUFS3 NDUFS5 NDUFV2 NDUFV3 NEGR1 NFIC NFIL3 NFIX NFU1 NIPSNAP2 NOMO3 NOTCH2 NR3C1 NRBP2 NRIP1 NT5DC1 NTRK2 NUMBL NUPR1 OGDH OSBPL11 OXA1L OXNAD1 PALM PAM PANK1 PAPSS1 PARD3B PCCB PCDH7 PCDHGC3 PCK1 PCOLCE PDE3B PDGFC PDHA1 PDHB PDHX
Column: 41467_2025_63880_MOESM1_ESM.pdf-443-ENSG00000140990; 41467_2025_63880_MOESM1_ESM.pdf-443-NDUFB10

Genes (45): PDK2 PDP2 PDSS2 PDZD2 PDZRN3 PEAK1 PELI2 PEX3 PFKM PGD PGRMC1 PHB1 PHKG1 PHLDB1 PHYH PID1 PIGS PITRM1 PKIA PKM PKP2 PLA2G12A PLEKHG5 PLIN3 PLIN5 PLK2 PMPCB PMVK PNKD POLDIP2 POLN POLR3B POMGNT1 POR PPA1 PPIF PPP1R18 PPP2R2D PPTC7 PRADC1 PRDX2 PRDX3 PRDX5 PREB PRELID3B
Column: 41467_2025_63880_MOESM1_ESM.pdf-444-ENSG00000152256; 41467_2025_63880_MOESM1_ESM.pdf-444-PDK1

Genes (45): PRKACA PRKCE PRODH PRR16 PRR5 PSMA2 PSMA7 PTCD3 QKI QSOX1 RASSF3 RASSF6 RBP4 RBPMS2 RCC1L REEP6 RET RETSAT RGL3 RGMA RILP RMDN3 RMND1 RNF152 RNLS RPP25L RRN3 RTN3 RXRG SAMM50 SAR1B SCCPDH SCO1 SDHA SDHB SELENBP1 SELENOI SEPHS2 SERINC3 SERPING1 SF3B5 SGK2 SH3KBP1 SH3PXD2A SIRT3
Column: 41467_2025_63880_MOESM1_ESM.pdf-445-ENSG00000188783; 41467_2025_63880_MOESM1_ESM.pdf-445-PRELP

Genes (44): SLC22A3 SLC22A5 SLC25A11 SLC25A19 SLC25A20 SLC25A33 SLC25A34 SLC25A39 SLC25A4 SLC25A42 SLC25A5 SLC25A51 SLC36A2 SLC41A1 SLFN5 SLIT3 SMAD3 SMARCA2 SMDT1 SMOC1 SNRNP25 SNX27 SNX3 SNX7 SPARC SPON1 SPR SPRY1 SSH2 ST3GAL1 STAMBPL1 STAT1 STAT6 STN1 STOML2 STRAP SUCLA2 SUCLG1 SUGP2 SUN2 SUPV3L1 SURF1 SVEP1 TACO1
Column: 41467_2025_63880_MOESM1_ESM.pdf-446-ENSG00000155380

Genes (45): SLC22A3 SLC22A5 SLC25A11 SLC25A19 SLC25A20 SLC25A33 SLC25A34 SLC25A39 SLC25A4 SLC25A42 SLC25A5 SLC25A51 SLC36A2 SLC41A1 SLFN5 SLIT3 SMAD3 SMARCA2 SMDT1 SMOC1 SNRNP25 SNX27 SNX3 SNX7 SOD2 SPARC SPON1 SPR SPRY1 SSH2 ST3GAL1 STAMBPL1 STAT1 STAT6 STN1 STOML2 STRAP SUCLA2 SUCLG1 SUGP2 SUN2 SUPV3L1 SURF1 SVEP1 TACO1
Column: 41467_2025_63880_MOESM1_ESM.pdf-446-SLC16A1

Genes (44): FASTKD4 LYSET TARS2 TBX15 TBX3 TCAF1 TCF7L2 TCP11L2 TECR TGM2 THBS1 THBS2 TIMM44 TIMM50 TIMM8A TIMM8B TIMMDC1 TIMP2 TKT TLN1 TLN2 TMBIM1 TMED5 TMED8 TMEM135 TMEM140 TMEM141 TMEM164 TMEM218 TMEM230 TMEM38B TMEM43 TMEM97 TMEM98 TNRC18 TNS1 TOMM40L TPI1 TRAP1 TRHDE TRIOBP TRMT10C TSFM TSHZ2
Column: 41467_2025_63880_MOESM1_ESM.pdf-447-ENSG00000113407

Genes (45): FASTKD4 LYSET TARS2 TBC1D7 TBX15 TBX3 TCAF1 TCF7L2 TCP11L2 TECR TGM2 THBS1 THBS2 TIMM44 TIMM50 TIMM8A TIMM8B TIMMDC1 TIMP2 TKT TLN1 TLN2 TMBIM1 TMED5 TMED8 TMEM135 TMEM140 TMEM141 TMEM164 TMEM218 TMEM230 TMEM38B TMEM43 TMEM97 TMEM98 TNRC18 TNS1 TOMM40L TPI1 TRAP1 TRHDE TRIOBP TRMT10C TSFM TSHZ2
Column: 41467_2025_63880_MOESM1_ESM.pdf-447-TARS

Genes (37): TTL TUBA4A TUFM TWIST1 TWIST2 TXNRD2 UBA2 UBXN11 UCP1 UQCC1 UQCC3 UQCR10 UQCR11 UQCRB UQCRC1 UQCRC2 UQCRFS1 UQCRH UQCRQ UROS UST VEGFD VILL VTI1B VWA8 WLS WNT5A WTIP XPC XXYLT1 YAP1 YBX1 ZDHHC3 ZDHHC9 ZNF395 ZRANB1 ZYG11B
Column: 41467_2025_63880_MOESM1_ESM.pdf-448-ENSG00000168234; 41467_2025_63880_MOESM1_ESM.pdf-448-TTC39C

Genes (42): ACAA2 ACADM ACADVL ACO2 ACSL5 AFG3L2 AKAP1 BOLA3 CHCHD3 COA3 COQ5 COQ6 COQ7 COQ9 COX6A1 COX6B1 COX6C COX7A2 CPT1B CPT2 CRAT CRLS1 CS CYC1 DECR1 DLAT DLD DLST DNAJA3 ECH1 ECHS1 EFEMP1 ENPP2 ETFA ETFDH FAHD1 FH FKBP9 FLAD1 FOXRED1 FSTL1 GFM1
Column: 41467_2025_63880_MOESM1_ESM.pdf-449-ID_human; 41467_2025_63880_MOESM1_ESM.pdf-449-Gene_symbol; 41467_2025_63880_MOESM1_ESM.pdf-452-Gene_symbol

Genes (41): COXFA4 GK GPD2 HADHA HADHB IDH3A IDH3B IDH3G LARS2 LETMD1 LRPPRC MDH2 ME3 MECR MLYCD MRPL34 MRPL44 MRPS24 MTCH2 MXRA8 NAMPT NDUFA10 NDUFA3 NDUFA9 NDUFB11 NDUFB9 NDUFS1 NDUFS2 NDUFS3 NDUFV2 OGDH OXNAD1 PANK1 PDHA1 PDHB PDK2 PHB1 PLIN5 PMPCB PRDX3 RETSAT
Column: 41467_2025_63880_MOESM1_ESM.pdf-450-Unnamed_2

Genes (45): COXFA4 GK GPD2 HADHA HADHB IDH3A IDH3B IDH3G LARS2 LETMD1 LRPPRC MDH2 ME3 MECR MLYCD MRPL34 MRPL44 MRPS24 MT-ATP6 MT-ATP8 MT-CO2 MT-CO3 MTCH2 MXRA8 NAMPT NDUFA10 NDUFA3 NDUFA9 NDUFB11 NDUFB9 NDUFS1 NDUFS2 NDUFS3 NDUFV2 OGDH OXNAD1 PANK1 PDHA1 PDHB PDK2 PHB1 PLIN5 PMPCB PRDX3 RETSAT
Column: 41467_2025_63880_MOESM1_ESM.pdf-450-Unnamed_4; 41467_2025_63880_MOESM1_ESM.pdf-453-GHITM

Genes (21): SDHB SLC25A11 SLC25A19 SLC25A20 SLC25A4 SLC25A42 SLC25A5 SUCLA2 SUCLG1 SUPV3L1 SVEP1 TMEM135 TUFM TXNRD2 UCP1 UQCC1 UQCRB UQCRC1 UQCRC2 UQCRFS1 UQCRQ
Column: 41467_2025_63880_MOESM1_ESM.pdf-451-Unnamed_2; 41467_2025_63880_MOESM1_ESM.pdf-451-Unnamed_4

Genes (22): MTCH2 SDHB SLC25A11 SLC25A19 SLC25A20 SLC25A4 SLC25A42 SLC25A5 SUCLA2 SUCLG1 SUPV3L1 SVEP1 TMEM135 TUFM TXNRD2 UCP1 UQCC1 UQCRB UQCRC1 UQCRC2 UQCRFS1 UQCRQ
Column: 41467_2025_63880_MOESM1_ESM.pdf-454-SDHA

Genes (10): ADIPOQ CIDEA COX7A1 FABP4 MTCH2 PPARG PPARGC1A RPL13A TBP UCP1
Column: 41467_2025_63880_MOESM1_ESM.pdf-455-Gene_symbol

Genes (13): COA3 CYC1 FLAD1 MECR NDUFB11 NDUFB9 NDUFS1 PANK1 RETSAT SLC25A4 SVEP1 UCP1 UQCRC2
Column: 41467_2025_63880_MOESM4_ESM.xlsx-Fig1b-Unnamed_0

Genes (41): ACO2 AFG3L2 CHCHD3 COA3 COQ9 COX6B1 COX6C CRLS1 CS CYC1 DLD DLST ECHS1 ENPP2 FAHD1 FSTL1 HADHA HADHB IDH3G LARS2 LRPPRC MDH2 ME3 MECR MRPS24 MTCH2 NDUFB11 NDUFB9 NDUFS1 NDUFS2 PANK1 PMPCB PRDX3 RETSAT SDHB SLC25A11 SLC25A4 TXNRD2 UCP1 UQCRC2 UQCRQ
Column: 41467_2025_63880_MOESM4_ESM.xlsx-Fig1c-Unnamed_0

Genes (33): AFG3L2 CHCHD3 COA3 COQ9 COX6C CRLS1 CS DLD DLST ECHS1 ENPP2 FAHD1 FSTL1 HADHA HADHB IDH3G LRPPRC MDH2 ME3 MECR MTCH2 NDUFB9 NDUFS1 PANK1 PMPCB PRDX3 RETSAT SLC25A4 TXNRD2 UCP1 UQCRC1 UQCRC2 UQCRQ
Column: 41467_2025_63880_MOESM4_ESM.xlsx-Fig1d-1d_cAMP-stimul_proton_respiration

Genes (13): ACADM MT-ATP8 MT-CO2 MTCH2 NDUFB11 OXNAD1 SDHB TXNRD2 UCP1 UQCC1 UQCRC1 UQCRC2 UQCRQ
Column: 41467_2025_63880_MOESM4_ESM.xlsx-Fig1e-Unnamed_0

Genes (5): ADIPOQ CIDEA FABP4 PPARG PPARGC1A
Column: 41467_2025_63880_MOESM4_ESM.xlsx-ExFig3b-Unnamed_0

Paper: PMC12494973 (part 3 of 3)
